Paper: PMC8968905
Gene lists read by software from the paper's tables and supplementary files (Rummagene). Names were converted to human gene symbols, whatever the organism studied; row order is not kept.

Column: 2021_280154_MICHALIK_TABS2_SUPPL.xlsx-Top10_human_proteins_per_vac-Unnamed_1
Genes (20): RPL27, TUBA1B, RPLP2, RPL36, HSP90B1, PSMB4, RPL18, HSP90AA1, RPS8, H4C1, VCP, HSP90AB1, TUBB4B, YWHAZ, VIM, RPL27A, RPL23A, PSMB1, YWHAE, PSMA3
